Gene lists read by software from the paper's tables and supplementary files (Rummagene). Names were converted to human gene symbols, whatever the organism studied; row order is not kept.

Genes (35): CEACAM5, ITGB1, CEACAM6, TLE5, PTK2, BMF, CAV1, NOTCH1, CRYBA1, ANKRD13C, NTRK2, MYBBP1A, MCL1, MTOR, SNAI2, BRMS1, PIK3CA, PTRH2, CHEK2, ZNF304, DAPK2, PIK3R3, IKBKG, PDK4, BCL2, MAP3K7, SIK1, SRC, STK11, ITGA5, AKT1, TFDP1, E2F1, TSC2, TLE1
Column: Table1.xlsx-Supplementary_Table_S3-Unnamed_1

Genes (87): MTOR, ERBB3, PLCG2, SHC4, PLCG1, GRB2, EREG, NRG4, AKT2, HBEGF, PAK4, AKT1, AKT3, PIK3CD, CAMK2G, MAP2K7, MAP2K2, BAD, CAMK2A, NCK1, AREG, SHC3, MAPK10, PIK3R5, RAF1, ELK1, MAPK3, BTC, SRC, MAPK8, PIK3CB, PAK6, RPS6KB2, NCK2, KRAS, NRG3, CBLB, BRAF, PIK3R2, PAK2, ABL1, MAPK1, CRKL, MAP2K4, NRAS, JUN, NRG1, HRAS, STAT5A, PTK2, GSK3B, MYC, EGF, PRKCB, PRKCG, MAP2K1, SOS1, ERBB4, TGFA, CBLC, ERBB2, PRKCA, EGFR, RPS6KB1, CDKN1A, SHC1, ABL2, PAK5, SHC2, STAT5B, CAMK2B, CDKN1B, PAK1, PIK3R1, PIK3CA, PIK3R3, ARAF, PAK3, CBL, CAMK2D, PIK3CG, NRG2, EIF4EBP1, CRK, GAB1, MAPK9, SOS2
Column: Table1.xlsx-Supplementary_Table_S3-Unnamed_2

Genes (47): MAML2, NOTCH2, NOTCH1, DTX3L, KAT2B, DTX2, PSENEN, MFNG, DVL1, JAG1, NUMB, PTCRA, CTBP1, HDAC1, DLL3, HDAC2, PSEN1, HES1, CREBBP, NCSTN, NCOR2, CIRSR, SNW1, HES5, NOTCH3, DLL4, EP300, PSEN2, DTX4, ADAM17, MAML3, RBPJ, KAT2A, CTBP2, RBPJL, JAG2, MAML1, DTX1, DTX3, APH1A, RFNG, NOTCH4, DVL3, DLL1, NUMBL, LFNG, DVL2
Column: Table1.xlsx-Supplementary_Table_S3-Unnamed_3

Genes (5): CDK4, SLC2A1, ECT2, MARCKSL1, CCT2
Column: Table1.xlsx-Supplementary_Table_S5-Supplementary_Table_S5_The_Primers_sequence_used_in_this_study

Genes (802): ANXA5, YAP1, XPO1, ARHGAP5, EIF4G2, CTSC, GEM, CD83, PCGF3, SPRY2, PHC2, ITM2A, PTP4A3, LTB, TRIP10, PFKFB3, PDGFRB, EIF2S3, SLC25A6, ATP1B1, HSD17B10, SIRPA, LTBP3, UQCRQ, NKTR, UGCG, ARF3, COL9A2, ASPN, CDC42BPA, SFXN3, PTGIS, TCN1, ITPR3, DEGS1, GFPT1, FUBP1, ZFP36L2, COL3A1, ITGAX, ATN1, CAV2, MFAP2, DHX9, AP3D1, COPB1, FGFR2, DAG1, PXN, RAB3GAP2, TST, AKR1B1, FBLN2, ANTXR1, NUCLEOLIN, CD164, CTSS, CYP27A1, F2RL1, ADAMTS2, FXYD2, MSN, ZNF91, ARHGEF12, UBAP2L, GSN, GAS1, FCGR2A, CBR1, DCXR, MBNL1, LTBP2, SOX9, TM7SF2, CYB5R3, CDK2AP1, PPP1CB, PAFAH1B1, FOSB, LAMB1, FSCN1, TGFA, DIDO1, CYP4F12, MXRA5, HUWE1, COL10A1, CYP1B1, SLC4A2, LGALS3, PDLIM7, DDIT4, STAB1, GLS, ZNF217, EPHB4, ECT2, RAC3, TAGLN2, NFKBIA, ILF2, SOCS3, HYAL1, GTF2I, STK10, ALDH1A3, HLA-DMB, MAP1B, IL4R, MYO6, ZYX, SPINT2, ILF3, EGR1, STRAP, ANXA1, MAPKAPK2, IL1RAP, ENG, TGFB3, IGFBP5, PARP1, ATP1B3, HLA-DQA1, RBP4, DUSP6, PLOD3, EIF4G1, HLA-DPA1, LOX, CXCL14, VCAM1, ADAR, F2R, SLC1A5, IFNGR2, ANXA4, WSB1, RANBP2, SWAP70, ABLIM1, MNDA, PLK2, CDO1, ENC1, KDELR3, JAK1, FMNL1, MPZL1, LBR, YWHAE, GCAT, PPT1, PHLDA1, CXCR4, ADAM8, KRT23, SOD1, AQP3, FBN1, VNN1, NR1I3, SYNGR2, LDHB, TRRAP, ATXN2L, MUC1, SEC61A1, ACTR3, ARFGAP3, ARCN1, CD44, ADAM19, HLA-DRA, ATP2B1, TACC1, TCIRG1, INHBB, CXCL1, F3, ARF6, DUSP4, MTHFD2, DUSP5, JUNB, RAD21, HSPG2, STK39, DBN1, TMEM63A, DOCK1, SKIL, PEA15, CBX6, HTATSF1, LAMC1, CAPZA2, CLEC11A, TNFRSF12A, SVIL, RAB25, CLDN4, PMP22, ZFP36, MORF4L2, CALU, PROC, ARF4, RFTN1, PYGB, ITM2C, CD37, POLR2A, PELI1, SLA, THBS1, DDX17, EFNB1, GPR137B, CHD4, IRAK1, CYBB, M6PR, CBX5, ITGAM, IVNS1ABP, SLC4A7, ABCC1, BLTP2, BTG1, PICALM, TP53BP2, LAPTM5, LMNB2, PTPRM, PRSS23, EPHA2, PDGFRA, FLII, AXL, PEBP1, ID4, MS4A6A, IL6ST, CKAP4, CTSE, CLDN10, LAD1, AKAP9, MARCKSL1, GLG1, UBE2H, HIPK3, CLIC4, ITGBL1, RIN2, PCBD1, CD93, CPD, NGFR, ARHGAP4, OGT, LSP1, LAMA5, GSR, MICAL1, MCL1, PTPRK, LCP1, DPT, MAP4K4, EMILIN1, TNC, HBEGF, IL10RA, ADAMDEC1, FAM120A, LTBP1, RBM39, CREB3L1, CCL2, PLEK, SMAD5, PLCB2, IQGAP1, PACSIN2, TIMP3, IGF2R, ABL2, THBS2, SLC2A1, TAF1, SMC4, CSF1, LOXL2, LUM, SMARCA4, PROX1, FN1, RAB1A, STX16, ENAH, NFAT5, MMP7, SPTAN1, GSTP1, PALLD, KHDRBS1, TES, ENO2, CDH6, USP9X, AHNAK, DEFB1, CD9, TWF1, CD24, RAPGEF1, CLTC, TNFRSF11B, CD59, ALDOA, TM4SF1, SYNE2, MGLL, EPHB6, RASSF2, BGN, ARHGDIB, MAPRE1, CSF1R, ALOX5, PRRX1, NDST1, C7, ACOX2, TOP1, ATP6AP2, TPM1, CALD1, MAFF, ATP2A3, GOLGA4, MMP9, SDC3, ATP6V0C, HLA-DPB1, DST, ITGB5, PTPRF, GFPT2, TAGLN, BNIP3, CCND2, MYH10, CORO1A, CAPN2, PTGDS, ADNP, NCOR2, LAMA2, SPTBN1, TGFB2, COL6A3, RND3, PCBP1, C5AR1, NR4A3, ST14, XRCC5, RGS5, EBP, MYO1C, ECHS1, TIMP2, PTPN11, TM9SF2, ITGA2, CALCRL, FLNA, PLAU, TGOLN2, S100A11, CSNK1G2, YWHAZ, CFLAR, PRNP, FUT4, GAS6, CDR2L, CTSK, AKT3, LIF, GOLGA3, MYCBP2, HCFC1, SLC1A2, MMP2, SH3BGRL, TMED2, GALNT2, APLP2, FNDC3A, SEC24C, OLR1, PTGS2, STMN2, SOD3, PCYT2, ZNF146, PODXL, SLC20A1, COL14A1, SFRP4, RPS6KA3, CTTN, C2, SULF1, PTHLH, CDH5, CYP1A1, SETDB1, TNFAIP3, NCF4, RGS1, FSTL3, GSTO1, SLC6A6, KLF10, TGFB1, SEMA3C, PTPN12, WIPF1, CCL19, JUP, PI3, AQP9, NOTCH3, SHC1, CAPZA1, DMTF1, IGSF3, VASP, MAZ, STAT3, GNA13, SERPINH1, PROM1, IL7R, WWTR1, TBC1D8, HGF, CDH11, CXCL5, TESC, COL15A1, ATP2A2, MFAP4, TPR, BCAT1, SELENBP1, ELK3, ISLR, CYBRD1, OLFM4, SERPINB9, CSF2RB, PTPRS, PPP1R15A, MYH9, FGL2, MFGE8, ITGA3, EMP1, AEBP1, WDR1, NFE2L3, STX3, DSTN, IFI16, JAG1, SPRY1, TJP2, LASP1, APOC1, ARHGEF5, SLC7A1, ITGB4, ASAH1, SLC2A3, CEBPG, CALM1, TOP2B, BTBD3, GPNMB, STAU1, VSIG4, SERPINC1, SPI1, TIMP1, MDFI, PTPRC, EFNB2, ALOX5AP, ICAM1, FAP, LTBP4, ITPKB, COL6A2, NCF2, WSB2, DSG2, EXT1, TLN1, PRPF8, GNG5, IGF2BP2, ARL4C, CD53, DPYSL3, FGFR1, AMOTL2, CRABP2, CLSTN1, IER3, SPP1, KLF4, FOSL2, COL1A2, ARHGEF17, DDX21, AQP1, FILIP1L, EFEMP1, OLFML3, HIF1A, ACLY, EDNRA, BACE2, MSR1, INPP5D, SET, CD2, PLXND1, ANXA6, B4GALT1, NONO, ID3, PXMP2, ID1, NR4A1, PRP4K, AZGP1, KRT7, HSPH1, EPAS1, DDR2, KLF5, INHBA, LIMK2, TRAM1, ANGPTL2, RUSC2, ZFP36L1, BPTF, TNFAIP2, COL4A1, PFKP, FGFR3, LHFPL2, COL16A1, OSMR, CFTR, VCL, UQCRC1, MTUS1, HK1, PLAT, TFF1, TMC6, MMP19, AKAP13, RDX, ITGB1, SH2B3, GNB1, HMGN4, DCBLD2, IGFBP7, DPYSL2, CCT2, EVI2B, GIMAP4, GPC4, SAFB2, ADCY7, RAC2, EGR2, CSNK1E, FOS, INTS3, SYNPO, PNN, S100A4, RGS2, LPGAT1, FLNB, CDC42EP1, PLS3, NFKB2, LRRC32, GOLGB1, GABRP, FSTL1, TRIO, LAMA4, SLC39A6, EEF2, SPARC, CD2AP, ITGA5, COL11A1, SCRN1, SBNO2, PKD2, ABL1, CCL20, ELN, COL5A2, LMTK2, MGP, COL5A1, SCTR, CTDSP2, FGR, CCL21, CBX1, FRK, KIF5B, MACF1, ACTA2, TMSB10, SF1, ARHGEF2, KLF6, GPRC5B, APP, CIITA, JAK3, MOXD1, DPEP1, KRT8, POSTN, ADAM9, SRPX, COL6A1, U2AF2, ETS1, MYL9, BTG2, SLC12A2, GNB2, ATP2B4, CXCL6, IL2RG, DYNC1LI2, MCAM, BSG, BASP1, LOXL1, TEAD1, TYK2, DNMT1, NCOA3, CCT6A, PAK2, ACTR2, TNXB, PRKDC, SFPQ, FBLN5, TPM2, PARP4, COPB2, PLK3, STARD7, PAGE4, SOX4, ARPC2, SMS, C4BPB, SLC14A1, LITAF, GJA1, STAT1, SERPINE1, CD52, CAV1, APOE, ECM1, MAT2A, ECE1, CAP1, MYO9B, QDPR, VASH1, ACTN1, SON, RELB, CAPG, NUMA1, SRPX2, LXN, ITGAV, ABR, LAMC2, ABCC3, RBM3, TF, FBLN1, SCARB2, BIRC3, ITGB8, CD151, PTPN1, YES1, SMARCC2, MAN2B1, EPB41L2, DOCK2, ACTB, AOC3, MARCKS, PLAUR, CHSY1, PRELP, PERP, SRRM2, PECAM1, CEACAM6, DAPK1, MMP14, CDK4, SYK, CDH1, COL1A1, EPHA3, COL4A2, NBL1, YWHAB, EGR3, THBD, ANXA2, HSD17B8, BHMT, DSP, KRT19, RAP1GAP, TACSTD2, TOB2, SPON1, PLSCR1, PLEKHB2, SEC14L2, EIF4B, CTSF, PLA2G4A, FZD5, HYOU1, F13A1, F10, CXCL12, CYBA, MMP11, STK17B, SPIB, EGFR, HCLS1, ELF3, FMOD, RAB31, PSAP, IGF2BP3, SYPL1, ATP9A, MDM4, EP300, SDC4, RAC1, MMP15, COMP, MYH11, ITGA4, CTNND2, ITGB2, DDX3X, HIVEP2, INPPL1, ALDH1L1, ADAMTS1, YWHAH, LGALS9
Column: Table1.xlsx-Supplementary_Table_S7-Unnamed_1

Genes (1682): ABCB6, FGF12, UNC13B, EFNA3, MARCKSL1, GFUS, DRC4, RPL18, TXN, NUP62, GAPDH, COG5, FABP4, ITGB1BP1, SNRPD2, CD58, PTK2, SNX27, NFE2L3, TBC1D16, NCAPH, EXOSC2, RALY, GREB1, DMWD, LLGL1, MAD2L1, POLR2L, CLSTN1, EDIL3, NDST1, APEX1, BTN3A1, BTG3, GTF2E1, ERCC2, FAM50A, HOXD9, CPSF1, MAML1, MCM7, IL1R2, METTL1, PRPF3, CETP, CHRNB4, HYOU1, HTR1D, ZNF84, CR1, SPTAN1, CDK5R1, MMP1, PRR3, ADA, FGB, CEP350, HRAS, PHF21A, MAPK12, TCEAL1, DDIT4, GAD1, LAIR1, NRCAM, CCNB1, A4GALT, PPIH, IGF2BP2, CCL8, RBBP4, CA11, KCNC4, ZNF35, SMURF2, NUSAP1, RBM6, COIL, BCL9, RHOC, CNN1, PLK1, COL4A1, PHLDA1, GATAD1, SREBF2, MREG, RPN2, PTGS2, MMP10, ACE, GAB2, NCAPH2, LAMA4, ERBB3, BDNF, PCDHB11, CLEC4M, PRKDC, MPHOSPH6, COPE, DMTF1, R3HDM1, CDKN2A, FCAR, CD63, THRA, PTPRG, COX6B1, LANCL1, CCL20, PCSK2, TCFL5, MS4A6A, S100A12, TRAIP, CDH19, GPD1L, TOMM34, RAD21, SOX4, MZF1, GLS, ACADSB, PTPRF, MDK, ABCA4, STMN1, KLHDC3, MATN3, IL3RA, MARCKS, CBX6, C7, SORT1, ENAH, BLMH, FCGR2B, CYP2C9, ANXA2, IL17B, SLC25A12, RAD54L, GMNN, TRAF3, ZWINT, NCOA6, ASS1, POLR2J, PIR, TNFAIP2, RALA, FAM53B, TMEM106C, LY6E, ALDH2, MADCAM1, SLC9A6, TAF6, CKS2, VASH1, NDUFA7, SNTA1, P2RY4, NPY1R, RBM8A, OXTR, TYMS, ALOX12, MCF2L, PLA2G7, PROZ, LIMK2, HMGB3, CSPG4, RFC1, NOL7, AFM, CBLN1, PPFIA3, KCNN4, FABP6, RAC3, CA4, SLC26A2, GAL3ST1, SLCO2A1, TOP2A, MAPK11, MEOX2, DYRK2, BCHE, FZD2, SMTN, CIITA, ATF3, PTPN7, GJA5, POLA1, IQSEC1, DNASE1L2, TP53BP2, HMMR, PDAP1, OXCT1, PAGE4, STXBP1, ADH1A, ROBO1, ACYP1, MSH2, MMP11, ACSL1, MATN1, ASNS, LIG3, LILRA2, MCAM, ESR1, SMARCE1, SFRP4, MEIS2, SYNGR2, HSD17B3, GNAI1, ARPC1A, CDKL1, CSNK1G2, CDC6, AVPR2, ACVRL1, S100A3, FLNC, CAPN3, HLA-DOB, PDLIM7, KCNJ2, APOD, LTA, TSPO, SEMA4F, NMB, NENF, LPGAT1, HPCA, SPINK5, TSC2, PIP5K1A, HDAC5, RCVRN, RCN2, PPP2R5D, CDKN3, SYNGR4, BFSP1, SGSH, SHC3, CDH8, VAMP1, GABRR2, UPK2, ARID3A, INPP5E, TNFSF4, MED12, NAP1L1, CAP2, PTK7, HSD11B2, NFKB2, NOX4, MTR, TUBB2A, ITGA5, FDPS, CASP3, HMGN4, ADRA1A, SAP30, RGS19, AANAT, ATP6V1B1, PDIA2, UCN, APLP1, CANX, PAK4, COL2A1, UBAP2L, BUD31, DPH2, SLC29A1, RGL2, MASP1, ALCAM, STAU2, PSMD10, PCSK5, RRM2, PPM1G, NONO, HSPA4, DPP6, RRAGB, CDKN2B, PBXIP1, PIK3C2B, SLC35B1, GSTZ1, ADAM9, ZNF117, LBR, LCAT, PRAF2, PPARG, PDE1C, PDGFRL, CTRC, OGT, DGKZ, HOXC4, RFC4, MYBPC2, TFRC, KISS1, PSMB3, CSNK1D, ATP6AP1, RFC3, MARCO, IL1RN, DOC2B, MYB, CD34, RB1CC1, COL5A2, KCNA5, DEGS1, HTATSF1, PDZK1, FGFR4, ZFP36, LMAN2, COMMD3, AKR1C1, MCM2, CCT4, RAN, SCG2, AOC2, COL4A2, ESPL1, S100A10, MLH3, CIZ1, NNAT, STX4, ACTL8, PSEN2, NOL3, PVALB, POLRMT, TIA1, PITX1, RFPL1, STK25, NUP93, TCF3, CKM, NME1, CRELD1, ACTG2, MPP3, VAT1, SEC61A1, MYOM2, MPZL1, MT1F, SLC2A1, GPC3, NRG1, MAPK7, ELAVL3, STC2, CTTN, CTSC, BRCA1, BIRC7, TNR, TTK, STX16, WFS1, ACTA1, PKMYT1, GPR176, CALCRL, SLC25A6, TIMM17B, VGF, XRCC4, TUBB, TCAP, NEK2, QTGAL, NQO1, DPF1, HRH1, CDH11, TAOK2, ZNF85, INPPL1, SNAPC2, BFSP2, ABAT, CYCS, KLHL21, DACH1, SNRPE, BMP4, ITGA9, PIK3R2, ATP9A, AMPD1, JTB, SYNGR3, KLK1, RNASEH2A, EXOC7, PSMB4, FUT2, CDK4, HCFC1, AQP5, RUSC1, FRZB, CCL25, PBX2, MYL6B, LIG1, CDC123, PIGF, E2F1, FADS3, TRIP10, POLR2F, PGK1, NUP205, SAC3D1, CSNK2A1, TTC1, CA8, ZMYM3, PRMT1, KCNMB1, FLNA, ACTL6A, SNRPA1, S100A13, ADRA2C, ALPI, CHST2, MRPS12, TCF7, KRT20, COL15A1, ALDH3B1, ID1, MIF, SLC39A7, NFKBIE, FGD1, PSIP1, SECTM1, CHKA, FUT1, CKAP5, ATP1A2, BTN2A2, ASPH, NUCB2, COL1A1, PPP2R5B, STC1, CDYL, RECQL, UCP3, IGBP1, KRTAP5-9, ACRV1, DCC, POLR2K, GLI1, STX10, ALB, CAV1, LIPE, ANGPT2, CLCN2, SQLE, RET, STARD3, CXCL14, CYP2C19, NOL4, DGCR2, ASPA, CACNB1, CST1, RUVBL2, DAP3, SERPINB6, CYP3A4, CPSF6, SMAD2, SLC5A5, FOXK2, NUAK1, ABCA2, MCM6, AKR1C3, BUB1B, RARG, BIK, DLX5, ZNF124, FBP1, VRK1, POU3F2, DAXX, TNNI3, ABL2, PPP2R1A, FZD10, GM2A, TNNI2, ARFRP1, TUBG1, MCM3, MBL2, TPR, DCTN2, TNFRSF9, RAD9A, RAB3B, GBP2, ZNF623, BCAS1, SMOX, PLA2G1B, USP14, PPAT, ENO3, CD46, MAPK8IP2, NISCH, GPI, KCNC3, ATP6V0B, TUSC2, NFYA, CLIC5, TALDO1, TESC, SMC4, CCNE1, CSTF2, ACADS, IL11RA, COL21A1, ARG2, COL9A1, CPSF4, SEC13, SPARC, LAMB1, MIA, THBS3, UBE2I, ITGB3BP, TLX1, ACLY, KCNQ2, TRIO, CCL13, MYT1, GDI1, TIMM17A, FPR1, ATIC, FOXD1, CD151, HP, ZNF165, DLX2, TRIB1, HSF2, PDZK1IP1, EFNB3, LMNB1, ZNF7, SLC1A4, SERPINE1, SRPK1, CDKL5, GNAT1, TAF10, ZNF43, LGALS4, CEBPA, SAFB2, CD200, RHO, TGM3, LTBP2, KNTC1, CNTNAP1, BRME1, VAC14, TRAF1, GGH, MTMR2, TPM2, NRF1, CKB, ADH1B, CHRND, BYSL, COL6A3, PLAU, TFAP4, ALDOA, ETFDH, MAZ, WNT10B, KIF23, SQSTM1, CDC7, PQBP1, SUB1, NASP, DDOST, PRAME, RNPS1, URM1, TNNC2, ZNF239, GPR19, CHRNA5, LSM4, FUBP1, B3GALNT1, SPP2, CSTB, TNNC1, ADRA2B, CETN2, IL1RAP, ELK4, RELB, TBCC, APOBEC3B, HLA-F, SYMPK, ADAR, BTBD3, PRRX1, SETDB1, TRIM28, MEOX1, PSPH, STX1A, TNNT2, SNCAIP, GABRA3, LIFR, ARHGEF16, LOX, PTPRR, CORO2A, CLCN7, DBP, RXRB, CGREF1, EPHB1, TATDN2, CAMK2G, LZTR1, EGR3, DEK, LCN2, MAPT, SOX11, PPM1F, SEC61G, CDC25B, RPL8, MAGEC1, S100A1, BPGM, MSMB, TPM1, AFF2, PMVK, PTP4A3, NAT9, SH2B2, CDC37, RHEB, UTP18, HSPA1L, CRYBA1, RTN2, SBF1, BUB3, TROAP, NUDT2, CACNA1D, ATP2B4, CUL4B, KDELR3, TERT, DBF4, PRKCI, CLK2, CITED1, SLC39A14, PLCB3, UBE2M, SEMA3F, NCBP2, PIK3R3, GNRH1, DIO2, GFI1, PAX8, HGF, COLEC12, IQCB1, TRIM31, PSMD14, SPAG8, SLC25A14, YWHAH, SFXN3, AKR1D1, BLTP2, IKBKE, BLM, HLA-DMA, ATP1B3, DBN1, SUPT5H, PAFAH1B3, GIPC1, ABL1, ITGA7, HMGN1, LZTS1, PIGC, RBCK1, LAMA5, OCRL, GSK3A, ZYX, CST2, THBS4, SLC6A8, FOSB, AGER, RPP30, CTNNA1, PDGFRB, DPF2, TBC1D22A, SCN4A, DRP2, MSI1, SRD5A2, KCNJ5, FOXM1, DNAJB2, SCML2, INHA, SOX9, C8A, CLN3, CSNK2B, ITPKA, PTPRM, TOMM20, DLX4, CLTCL1, SNRPD1, CTNNA2, NFATC4, EXTL1, TBXA2R, GNL1, MRPL33, GNS, ATP2A2, TAF1A, CASP8, SMYD5, CDX1, BAMBI, ZNF143, P2RX4, CDC25C, TPX2, EZH2, SPA17, EFNA1, CHRM5, RBM39, SLC12A5, TCOF1, CHN1, CELSR2, LGALS3, HSPH1, SMARCA4, PYGB, AP3D1, ETS2, TAGLN2, NUDT1, PODXL, RIN1, CCND2, SLC22A1, SSR1, STX3, SCAMP3, PTGER3, CKAP4, THOC1, SNCG, CD24, MYO9B, RAE1, SSR2, ASRGL1, NFKBIL1, ANXA11, DYNC1I1, HMBS, TDO2, XRCC2, CYP27B1, PCK1, CDX2, DNASE1L3, NFRKB, GSN, SSRP1, SPP1, CACNB3, HOXD10, PPP2R5A, CEL, DVL3, ADAMDEC1, IDH3G, PHKG1, GALNT10, JAG1, NMU, CYP19A1, ABCC1, GNPDA1, POLA2, EIF2B1, AXIN1, SLC4A3, RBM34, POLD1, TRIP4, EGR2, MPPED2, CALCB, KIF2C, S100P, RFX5, ALOX15, ANGPT1, LMNA, VSIG4, ECM1, MAPK3, AKR1B10, HIP1, CABIN1, WIPF2, TPD52L2, BIN1, BIRC5, AP3B1, NTF3, MGP, ZNF467, DKK1, CRHBP, TACC3, F9, RNASE1, CXCR3, YJU2B, LAMC1, EPHB2, DNAH3, HPX, EVX1, HDAC1, HBB, GRN, VDR, ALOX15B, PML, KIAA0513, DBH, DMC1, TNFSF9, ATN1, ZC3H3, ZNF3, TRPC1, LAGE3, SHOX2, DHX34, GRIN2C, CHST1, CPD, LAS1L, SLC7A11, SOCS2, KRT12, NRGN, DGKD, MTMR3, ITGB4, TRIM27, LPL, EN2, G6PD, PLCL1, MFGE8, PAK1, ADSL, PLAGL2, NCOR2, FUS, NRAS, SRM, TPD52, DUSP1, NOTCH3, SFN, APC2, CD70, CRMP1, C8B, ESM1, PLG, ITGA6, INTS3, ITGAE, PCDH17, CYP1A2, CBR3, ARFIP2, COPS5, NR2C2, HOXB13, SLC6A14, MKRN3, GTSE1, REG1A, CDK5, PLP1, ARHGAP19, RFC2, VWF, PCSK1, IRAK1, RBM3, SLC30A3, SMG7, SNAI2, PARVB, FEN1, CCDC22, HSPG2, GATA2, IL12A, ANP32E, UBN1, TRIB2, CYP17A1, SNRPF, NBL1, QPCT, XPO1, SSB, FHIT, PSMD4, STIL, IRF5, MAP3K12, GPAA1, ITGA3, KIF11, SLC7A6, ATP6V1C1, GNAZ, IMPDH2, TCF21, VPS45, FTH1, HMGA1, NAV3, MARK2, RPL9, BSG, FANCG, SYNJ2, HSF1, ETV4, PPIC, DCK, MEP1A, CCT5, MDC1, ARR3, UCHL5, NETO2, SMARCC1, WNT2, ZNF212, FOS, PDE6A, MCM4, ANXA5, FCGR2A, TH, CYP7A1, RARRES1, CAPN2, COX6C, ATXN2L, UNC119, RCE1, MAP3K10, DTNB, ALDH3A1, DHODH, PASK, TAF11, GPD1, CYC1, AFP, ZNF142, RNF24, DNMT1, TOPBP1, UCHL1, IL32, PDXK, E2F4, TSPAN8, BCAT1, SLC45A2, IMPDH1, NSMAF, SLC22A5, CYB5R1, HMGB2, NPAS2, PCNA, CD1D, COL17A1, PLP2, SNRPA, PDGFB, ZNF266, BATF, MYL4, ADNP, SLC1A3, DUSP7, LEF1, TYK2, PFKFB4, SFRP1, GJA1, CENPI, MT1G, NPC1, MVP, RASGRF1, HOXB7, CENPE, KCNN2, NCAPD2, TOP3B, ENTPD6, LAMA3, COL7A1, ATP8A2, C9, CACNA1C, PECAM1, NUP210, MAP1B, NR4A1, SLC8A2, MAP2K6, LAPTM4B, DUSP6, BMP7, PRIM1, FOXF2, PLXND1, PKN1, SVIL, KATNB1, NME3, ITGA2, CCR3, SLC7A1, CLDN7, PLAC8, ICAM5, ZNF345, MYO5A, MYBL2, PES1, VGLL4, RAB6B, S100A4, OGG1, PFKM, SEMA3B, BCAM, GLMN, DKK3, GLA, LMOD1, SLC5A2, ILF3, SMARCD3, TMPO, RBBP7, CTSA, CREB3L1, AQP8, ECT2, U2AF2, CLUL1, COMMD4, ECE2, RAB3GAP2, STK3, DCX, CRHR2, MMP14, MTMR11, MELK, EZH1, RFC5, ALDH18A1, MICA, HOMER3, PFKP, CACNG1, RBM15B, SART1, AMHR2, LOXL2, SLC39A6, RASSF7, PTOV1, VIPR1, MCM5, IGSF3, KCNN3, NHLH1, MAP4K4, COL9A2, TMED9, HTR1B, SLC2A5, CALU, SAMM50, FXYD1, CSNK1E, KIFAP3, SYT5, CASP2, MYCN, EIF4A3, BAX, SLBP, GINS1, TCIRG1, RIMS3, STIP1, PTPRN, TYRO3, GADD45B, CUL7, GMDS, COMP, CCNE2, PARP1, TNFRSF25, GABBR2, PFDN4, NF2, MUTYH, VPS72, BAP1, IGF2BP3, RAD52, ABCA3, NPR2, EPHA2, TAF5, GAS2L1, DDAH2, ABCD1, DRD4, SNRPC, NR4A2, LMNB2, SHBG, CBX1, BRCA2, BAK1, ACTA2, LMO3, CAPG, GTF3C2, SPINK1, RRP12, SIX1, BHMT, TNNT3, EEF1A2, MAP1A, TRIM25, CBX5, SOCS3, CENPA, TGFB2, SNPH, ATP1B1, MCC, PKP4, POU2F1, MT2A, SRPK3, DMBT1, CEP68, PTPN14, RPS16, NDST2, GRK6, BLVRA, KHDRBS3, DHX9, FBLN1, HAX1, POP1, DPT, WASF1, MAG, CCT6A, MPV17, HSPA2, UPK1A, NGFR, HLTF, COPS6, RND3, SKP2, CPE, PRKCD, PI3, ARHGAP22, CCNB2, GMPS, SWAP70, BMAL2, ARHGEF17, PZP, EMD, MAP2, SUZ12, MT1X, ADAM12, MAT1A, IL1B, HSPBP1, TMSB10, ZNF174, THBS1, MKI67, ST14, IGFBP3, PSMD2, ME1, BCR, EYA1, POLR2G, COL1A2, MMP12, MT1E, SPARCL1, MMP9, TRMT1, PDPK1, PSCA, RAP1GAP, SCN5A, CFP, DTNA, MICB, MYH3, FANCA, HTR3A, EHMT2, BCL7A, UQCRB, GYS2, YWHAZ, IRX5, GUCY2D, HLA-G, KLKB1, TAF4, RABIF, PRCC, NEDD8, NR4A3, SERPINI1, SMARCD1, LRP8, MDM4, CPNE1, GHR, RING1, KIF14, FAP, HOXC6, RFX3, NAT2, E2F5, RPLP0, TARBP1, COL11A1, GHRHR, RPS21, ARHGEF2, PACSIN2, CXCL12, F13A1, PPARD, PPIB, CCT2, CTSK, SLC4A2, ALG3, BMP5, SERPINH1, CHML, ST6GALNAC4, RPS19, BDKRB2, BDKRB1, ENPP2, NPEPPS, LAD1, ELAVL2, ILF2, LIMK1, LLGL2, SLC10A3, ARL4A, MPP2, PTTG1, NDUFA1, CD163, PDK1, C1R, GLP1R, PLCB4, APBB1, MID1, COG2, TGIF2, NDRG1, SKIC2, PLK4, CKS1B, TFCP2, REEP2, KRT81, GNAO1, MALL, TRIP13, ARL2, SRC, DUSP9, PPBP, GOLGA3, KIF2A, SYP, ENTPD1, BARD1, BBOX1, FBL, GRPR, FASTK, TSNAX, IFRD1, POLD3, REG3A, KCTD2, NUP155, PPOX, HAPLN1, HEXB, FHL3, CDC20, SLC5A6, MEP1B, MAPRE1, TAP2, IBSP, ENO1, PRKAA2, FZD6, AMPD3, PDCD6, ACD, ZBTB17, TCF15, ATP2A1, MSX1, ATP7A, OXT, TBX2, KCNQ3, ITGB5, BMP8A, GLUL, HSPA5, TRAF2, CLCN1, CYP4A11, TFAP2A, MSH6, DRAP1, E2F3, PAEP, LYPD3, ARHGEF10, HPS4, PPIL2, CRLF1, EGF, MAGEA12, IL6, CAPNS1, SLC29A2, PRKCA, MLLT11, DNM1L, PALLD, PPP1CC, LGALS1, MICAL1, TEAD4, IDUA, CSF3, PEA15, SERHL2, GUK1, TCF20, CENPF, ALDH6A1, MDFI, FCN2, GABRQ, JARID2, TKT, SLC7A2, BCAT2, CYP2B6, PIAS3, ST6GALNAC2, SHC1, BRD8, NPM3, B4GALNT1, SPAG5, PFKFB2, MVD, MAST1, DYNLL1, MMRN1, CHAF1A, LRRC14, CCL23, SSR4, CSE1L, MCRS1, IRF3, ARHGAP4, TK1, CCNF, GPD2, PGC, TFPI2, GTF2H4, KRT10, GNB3, AHSA1, GSTA4, SNRPB, RAD51, MYBPC1, CHRNB2, CD5L, ZNF76, TRAF5, GNAL, PRPF31, NINJ2, PLOD3, GMFB, PGF, AP3M2, CDKN2C, CCNA2, RPE65, TUBB3, LSM7, ABCG1, CSRP2, TP53BP1, MTHFR, LNPEP, DLGAP4, PSME3, RRAS, TES, PCGF2, SPOCK1, BTN2A1, PON2, RGS10, TACC2, TGM4, KIF5A, SKAP1, RUVBL1, TBCB, STK39, TAP1, RAMP1, RGS5, FGFR3, PHLDA2, RRP9, MC1R, HSD17B1, GAP43, CDH13, SMAD3, GRM4, CDC42EP4, TPH1, IGHMBP2, PSMC3IP, ACSM3, ZNF423, ORM1, ADAM22, HGFAC, TP73, SSTR3, LTB, KCNJ6, RRS1, GPM6A, POLR1C, NPPA, FLAD1, GRB7, FASN, VBP1, CIB2, HTATIP2, GYS1, USP1, DDX11, TYRP1, CA12, AZGP1, ITGAV, CLIC1, IGFALS, UBE2A, VEGFB, C6, ATOX1, CENPB, HSF4, BCAP31, MAGEA1, MAPKAPK2, TSPYL2, XRCC6, SLC6A9, NPC2, NPTX1, RANGAP1, NEB, KIAA0232, SIM2, IHH, IL33R, MAGEA8, GIT1, KMO, ISG20L2, FAM20B, ZNF91, GRIN1, FLT1, SLC6A3, WSB2, EGR1, IL11, PTHLH, ZNF787, PEX6, CALR, PYCR1, FGF13, PSMB9, GNG4, ACTN2, HMGA2, HEXA, NEU1, RRM1, TACR1, ABCC4, LASP1, ACTN3, CLTA, S100A11, EDNRA, PRC1, GPSM2, NKTR, CHGA, SFI1, TXNRD1, XRCC1, LAMB3, CLGN, NEK3, GNB5, CBFA2T3, MAP4K2, AURKA, CDC25A, TP53I11
Column: Table1.xlsx-Supplementary_Table_S8-Unnamed_1

Paper: PMC11502379 (part 1 of 2)
